Paper: PMC13740325 (part 3 of 4)
Source: Rummagene, which extracts columns of genes from supplementary tables. Genes are given as human symbols even where the study used another organism, and not in the table's order.

Column: 41467_2026_78415_MOESM5_ESM.xlsx-Fig_4B--Unnamed_0
Genes (2213): CRKL, TMEM164, HDLBP, LRRC15, H1-5, APOC1, ATP2A2, ATP5F1B, KPNA3, KLHL18, H2AZ2, HNRNPUL2, UBB, PI15, PDCD6IP, SOD3, TSPO, PSAPL1, TMEM50A, PLK3, S100A4, WDR45B, GALE, EPS8L2, PPP2CB, RAB1A, GLB1L2, WDR5, TNPO1, GPX4, KDELR1, ALG6, PODXL, CSNK1A1, GSTP1, ALDH3A2, GALNT2, RPL22, ACTBL2, PEF1, DNASE2, AGO3, PLA2G4B, LPO, LYZ, PSMD7, TRPM4, CNIH4, VSIG10L, CTNNBIP1, LAMTOR1, EIF4H, HBD, NDRG1, DHRS11, PYGB, AKR1C1, ACER1, GLB1, FGB, TMEM165, DSC1, PICALM, H2BC18, UBA6, SACK1H, EIF1, SFXN4, ADH7, MBOAT2, PCCB, COL22A1, SLC38A7, LMNB2, RPS10, S100P, LYG2, ALOX12, AP2A1, KRTDAP, ANKH, ASS1, KLK10, EIF3A, RBBP5, PPM1F, DDX1, PTPA, SCIN, FAM3C, MYH1, HECTD1, RAB18, CRISP3, ARF4, HSPA2, SFPQ, PRXL2A, SEC31A, CD44, SURF4, SPRR1A, TGM5, NRAS, SDK2, SUGT1, YIF1A, BKGD, FUS, NCKAP1, RAB5B, EEF1A1, CAPNS2, ALG9, PRKACA, TOP1, CAPNS1, RARS1, PYCR3, DDX3X, LASP1, AP1S1, BPNT1, TATDN1, CA2, CCT2, HNRNPL, SGPL1, HINT1, FGD6, ABCD1, CSTB, RBM3, NIPBL, NIPAL4, TCF7L2, H2BC5, EIF6, SLC30A1, VTI1A, DLD, PSMB6, KARS1, H2AC19, PON3, ANXA9, PLS3, SERPINA12, GOLT1B, CWH43, ANXA4, LGALS3BP, H2AC20, ANKRD22, MPI, CALML5, KRT9, SF3B1, SIDT2, MX1, S100A14, AGTRAP, BLMH, PKP3, ACP7, HAO1, VPS29, HACL1, WDR77, MAT2A, ACSL1, COL1A1, KLK14, ANXA6, XRCC6, PPIA, NDUFB10, CDC42, GLRX, RPS9, CNDP2, APOH, SYNCRIP, SEC61G, NAXE, KIFC3, TMEM79, GNG12, HRG, ATP6V1B2, PI4K2A, DPM3, HMOX1, AP2A2, PLA2G4A, SYPL1, NSDHL, BPI, TMEM106B, MAB21L4, ASH2L, APOE, APIP, SSR3, GTF3C3, UBE2N, AKR1B10, CERS3, H2BC9, NEU2, MIEN1, MROH6, AHNAK, CCT5, PRB2, PFKL, UQCRC2, KIF13B, ARF5, LHPP, ATIC, NEMF, LCE6A, LMNA, PRSS8, FLNB, CLDN6, RPS25, APOBEC3A, MAN2B2, RNMT, BZW1, MYDGF, HSPH1, FCGBP, TXN, ORM2, LPCAT3, PDLIM5, GBE1, ECPAS, H3-4, TMPRSS11D, AZGP1, YWHAH, SH3GLB2, PRB4, MRI1, ST13, NAXD, NDUFB4, IVL, TSG101, FBL, COX5A, NDUFB9, RHOG, COX7A2, H1-4, HSP90B1, HNRNPC, ACAA2, ASPH, NPC1, ALDH1A3, H2BC14, PI4KA, MATR3, UPF1, SEPTIN11, PGAM1, BRK1, CSE1L, CFH, CSTF3, CYCS, PRSS3, RIDA, ILF3, LSM3, CIAPIN1, SACM1L, ANKRD35, ACE, CLU, CRYAB, TALDO1, CYSRT1, ZNF43, SFRP1, TPP1, GPLD1, VAMP3, MNDA, VPS41, PRPF8, DYNC1LI1, TNPO2, LGALS1, ARPC5, PARK7, TPD52, ANP32E, HMGA1, RPS28, SLK, SSBP1, EPRS1, ALOX15B, MYG1, CISD2, NIPSNAP3A, ACTA2, ATP6V1G1, UNC45A, MACF1, ATP5F1D, PLA2G4E, A2M, HACD3, SEC22B, TMED7, CEACAM5, SLC1A5, MLEC, TMED4, STK26, AIFM1, ERP29, YIPF1, PPP1CB, APMAP, GAR1, PXMP4, RPL18A, RPL15, HIP1R, PRDX3, GNA15, SERPINB9, THOP1, AHCY, APEX1, MMP9, FAM8A1, ANXA3, HSPA1A, RPS5, ALG8, AMY1A, RPL3, SEPHS1, DPP7, RBBP4, GNPNAT1, PON2, PPME1, TUBA4A, RDH12, XRCC5, LSM6, HDGF, SFI1, CALML3, GNPDA2, SRI, RNASE4, CALR, PSCA, PGLS, UGDH, TUBB4A, FKBP4, NLRP10, ACYP2, LSM7, MYO5B, CLCN3, SLC25A11, EEF1D, MAGT1, LYPLA2, CRPPA, CRYZ, FBXO3, SLC12A6, LYN, THEM5, FH, ST6GAL1, CAPN12, TRIP12, SNX9, CST2, SDR16C5, SPR, CHI3L1, MAP4K3, MSLN, UBE2L3, LRG1, APOC2, RPL32, APEH, FKBP3, NBEAL2, TMEM208, TF, CALM1, IL1RN, GCLC, LGALS8, ZNF235, PRB3, HSP90AB1, WDR1, CSNK2A3, GCNT1, FAAH2, B2M, PGM3, FAM25C, REXO2, HSPB1, CYC1, SUMO3, H2AC1, HMMR, TTC39B, NAGA, DPP4, RNF170, SULT2B1, PLRG1, KIF5B, DYNC1H1, NUP98, CLDN4, DPP3, SEC11A, RPS13, RPL14, CLN8, RAB8B, JUP, SYNGR2, GSTM3, TKT, NARS1, RPL24, SLC30A7, RPS19, ELP6, KLK6, CUTA, PTMA, COPG1, FBXO6, EIF3L, ABI1, TMEM200C, HACL2, RAF1, YARS1, TMED1, ZMPSTE24, GSPT1, TUBB, RAP1A, COMT, OSTF1, EPHX1, ABHD14B, PRDX2, HMGB2, COL1A2, UGGT1, KPNA1, ERGIC1, RAB5A, ELOVL7, SERPINB7, EEF2, MUCL1, SEMG1, AGL, LOC102724652, CHMP2B, KPNA6, GPKOW, AP2M1, SORCS2, GANAB, S100A10, VTN, IGLL5, UBC, LMNB1, MYADM, CEACAM7, EIF4A3, EEA1, FASN, HSD17B4, UQCRQ, ENDOU, PRDX4, CRISPLD2, RCC1, STOML2, GSS, FMOD, CRNN, PLLP, UBE2K, SEC11C, CAPN1, DCD, RHOA, CEACAM6, PLG, TMEM179B, UQCRB, SUMF2, DDB2, HSPA13, GNA13, ATP5PD, RTRAF, DSP, NHERF1, PSMB4, LORICRIN, CORO1A, GNA11, CLPTM1, ASPRV1, PSMD11, NCCRP1, LTF, GOLGA7, DDX19A, NUTF2, GSR, MINPP1, HLA-A, CNN2, ENGASE, SERPINB6, KLK11, CFB, ANO8, HADHB, TRIM25, STK24, ETF1, MUC7, HTATIP2, ARHGAP1, PDXK, ARL8B, CLINT1, DDAH1, PLTP, WASF2, PRTN3, RPL35, OAS3, MOSPD2, UBE2D1, CST4, DTD2, PABPC1, TARS1, PRSS22, MAPK1, APOLD1, RPL12, CORO1C, U2AF1, MYL12A, PSMB9, ARHGDIB, LYPLA1, QDPR, HMGB1, CYB5R3, SND1, HNRNPA2B1, PSMA1, RAB3B, HADH, NUP155, SERPINB1, TRA2A, ECH1, MELTF, HTN3, HAO2, SEMG2, RTN3, RAB4A, GUSB, ACTR1A, IMPDH1, TUBB2A, SCRN2, RAB11B, AARS2, PWP1, TADA2B, VDAC1, RCC2, HNRNPM, ADK, RPS17, CASP14, RNF225, CTNNB1, METAP2, CMPK1, PDHB, CCAR2, CDIPT, AKR1C2, PADI1, RNH1, LAMP1, SQOR, AGBL2, DDX46, USP5, CTSV, PPIB, UQCR10, CSPP1, VTA1, UPP1, YWHAE, TRIM29, SKP1, TOMM5, FDPS, HSP90AA1, IDS, NDUFS1, IER3IP1, PSMC3, RRAGD, SDCBP, KPRP, G6PD, OTUB1, CD9, EZR, ANXA11, ABHD17B, HDHD2, ATP6V1C1, GLO1, ARRB1, PAXX, TMPRSS13, RPLP0, AKR1B1, SEC24C, ERLIN1, MAN2A1, GBA1, PHB1, SLC6A14, VMA21, GNAI2, PSPH, PTGES, SYNGR1, IMPA2, DBI, LCP1, BUB3, GSTK1, BRAF, SKIC2, PLD2, JMJD7, TRIM46, TNNT1, TMPPE, LCN15, OLA1, KRT1, TXNRD1, BZW2, TREX2, OXSR1, ALDH5A1, NUCB1, KDELR2, SEPTIN8, CA3, M6PR, TEAD3, PACSIN2, ATAD1, RPS6KA3, GPRC5C, CTNNA1, NUP210, ANXA5, PSMD5, ARL1, S100A8, MFSD11, PIM3, ELAVL1, DCTN6, SH3BGRL3, ALOX12B, ARFIP1, CLN5, RASAL1, ERAP1, RPS14, CSDE1, ARL6IP1, PYCARD, TTC9, DPM1, STX5, NEDD8, C6orf58, CDSN, PRR4, MAN2B1, PIP, PNPT1, ZNF138, HNRNPR, VPS4B, ALDH2, UFL1, SON, TMED3, GPRC5A, ZNF431, CSNK2A1, RPL26L1, TMEM41A, SRSF1, CEP83, TMTC3, SPTAN1, DYNLL1, PAFAH1B1, SEPTIN7, KRT79, NONO, RPS27, RAB21, DUSP22, LTA4H, SRPRB, PSMC5, ATP5ME, WBP2, HSPA1B, EPS8L1, EMC7, P4HB, SARS1, MAGOHB, AP1B1, TFG, RPN2, EWSR1, NPLOC4, ACAA1, DHX36, S100A7A, ATP6AP1, ANXA2, HSPB8, H3-7, EML4, GC, PEPD, YOD1, MTREX, NUDT16, UBAC2, CKM, RANBP1, ARPC2, PSMD6, RNASET2, PAFAH1B2, FITM2, GAN, LXN, NUCB2, VAPA, H2BC15, PDIA3, MTDH, DSG3, GPI, BPIFB2, RAB3C, ATP5MF, BPIFB1, FUT3, ELANE, RPS7, ANXA8L1, DHRS7, RPTN, DNAJB11, ARPC3, COX4I1, CHMP5, XPOT, CTSH, NIT1, EEF1G, PGD, DCAF12L1, PSMC1, LDHA, USO1, ALDH1A1, TRIM6, TST, ATP6V1A, ACO2, SIAE, CTBS, DNAJB6, HLA-DRA, CANX, AP1G1, MPST, CPA4, DLST, LFNG, DDX6, TRMT11, GARS1, MEMO1, H3C13, HARS1, CTSB, RPL8, NPM1, PSAT1, TPI1, ATP5PB, IL36RN, PIGR, SNRPD1, DCXR, SMPD1, PSMD1, CAPN7, PSMA5, RPS24, SYVN1, NOMO3, ABCB6, TMEM167A, PRKCD, RPS20, SNRPD3, SAMM50, APOB, CRAT, PPL, YWHAB, PPP2R1A, MTAP, CTSC, CTPS1, RNF39, DNASE1L2, RPL7A, FKBP2, PSMC2, PSMA2, PPT2, GJA1, PPA1, TMX1, TPT1, MANF, VTI1B, PERP, UCHL5, RAB11FIP4, RPS4X, ITM2B, PRRC1, UFC1, GPHN, EFTUD2, DHRS9, ANO10, FARSB, PAM, CKAP4, G3BP1, CAPZB, LLGL2, ATP5MK, THAP4, FABP7, TSSK4, RASGEF1A, CTSA, LACRT, RPL23, TMEM258, PA2G4, APCS, GOLGA3, SCARB2, GLUL, LYPD3, S100A13, KTN1, HAGH, MGST1, COL6A1, LY6G6C, MMP7, SNRPE, RARRES1, VWA5A, SNAP29, SLC61A1, HNRNPK, KRT33A, NUCKS1, AIMP2, FUCA1, C6orf132, STRAP, PITPNB, RAB5C, PSMD4, TGM1, ARF3, COPA, ALDH9A1, HP, SNRPA, COPE, ECM1, OTUB2, CPNE3, NQO2, CTNND1, S100A9, APOD, PSMB8, SPRR4, DERA, DHX15, CD1A, EIF3C, CD109, RNPEP, LONP2, PSMD12, KLK5, EIF3H, TCP1, KRTAP24-1, AMY1C, SCP2, TMED5, C3, SMPDL3B, MGP, UBA2, DDX39B, DDAH2, NUMA1, COPB1, KPNB1, TRAM1, ATP5F1C, USP9X, IL18, H2AZ1, ACBD5, TINCR, RPL11, S100A2, EMC1, UPK3BL1, AMY1B, USP11, TUFM, RPL34, LCN2, APOBEC3B, RPL17, CARHSP1, MDH2, VAMP7, CAPZA1, ATP11B, AP2S1, STT3B, LNPEP, S100A6, CS, LSR, RPS3, TMBIM1, CRIP1, RPL13, SLC35F6, ITGAM, GET3, CST6, HLA-C, KDSR, FLNA, GPX2, PM20D1, BBOX1, PPP1CA, COMMD5, TAPBP, NSF, CAMK2D, RAB2A, KPNA5, PRCP, SVIL, COPZ1, ORM1, FGA, ACP2, ATP6V1D, PREP, MYH10, FURIN, ELP4, HSPA4, HBB, CCT7, DIP2A, NDUFA11, SERPINB12, UFD1, STX7, LSS, UBL3, TM9SF2, RAN, LOC102723407, UBA52, RAC1, DSCAM, REEP5, NIBAN2, ATP2B4, HEXB, PDCD10, RPL27, ITPR2, PCBD2, BRI3BP, DDX17, C1orf116, SH3BGRL, TLCD1, DIAPH1, TTLL12, TCAF2, CHMP4B, SLC37A2, EHD1, CAPG, IL36B, SH3BGRL2, PEBP1, MVP, COASY, STIM1, TUT7, PIGS, TUBA1B, TMT1A, SERPINA3, BTF3, DAAM1, ACAD8, NRM, LGALS3, ORC3, VCL, MAOA, DDX5, RALB, GOT1, EPN3, CLDN9, FBXO27, MYL6, PITPNA, ARL5A, SAE1, MAPK13, RPL26, EPPK1, SORD, PPP2CA, HK1, ATP13A1, CES1, GBA2, TCN1, AQP5, PRB1, S100A12, YWHAG, DIPK2A, PYDC1, RAB25, ATP6V1E1, CKB, ARAF, ACOT11, CTSL, RAD23B, RPL18, MUC5AC, POR, APPL2, NLRX1, IL36G, COX5B, NPTN, SUN2, PLCD1, ATP6V0C, FSCN1, CAP1, TPM3, TPD52L1, STATH, CSNK2A2, ACTN4, HNRNPH1, DSC3, PHGDH, CTSZ, SOD1, CCT6A, RPS21, PDLIM2, NADSYN1, SERPINB13, ATP6V1C2, SPRR3, CNP, AGO1, PPT1, MT-CYB, PPCDC, DUSP14, SLC27A4, RPN1, SUMO4, CES2, CAMK2G, CFAP20, AIMP1, ELOVL4, ACTN1, ADGRG6, LIPN, PCYOX1, SNRPB, GCN1, SAMD9, TMEM97, SLC25A3, SYNE2, SORT1, CPNE1, CKMT1B, SUN1, ACADVL, LSM8, SSB, GOT2, PMVK, MARCKS, GART, SERPINB11, PPP1R13L, RPP14, ARHGDIA, PGK2, TPM4, IMPA1, PSAP, TM7SF2, ACTR2, SLC49A4, SNX3, STT3A, PSME2, SNX1, FABP5, CD59, SUCLG2, ITIH4, GLA, NDRG2, F11R, PFN1, IMPDH2, HLA-DRB5, S100A16, ACP3, WLS, ARPC1B, SPPL2A, MT-CO3, SPNS1, KCTD12, NOP56, PDCD6, PRDX6, HBA2, ITPR3, LEMD2, HLA-DRB3, NMNAT1, H4C16, VKORC1L1, MTCH1, HEXA, CRIP2, WDR25, EIF3M, GPX1, VCP, USP15, GRHPR, SERBP1, HTRA1, MT-CO2, MGST2, HSDL2, SCEL, FUCA2, KLK7, FCHSD1, NME2, RPL7, TP53I3, THBS1, PPP4R1, PYGL, SMPD3, GSDMA, PLAA, PTK6, ENDOD1, CEACAM19, PLBD1, ABHD12B, SERPINB2, SNRPD2, LMAN1, MYL1, RAP1B, CARS1, LRPPRC, RPL31, CLIC4, CBR3, TMSB4X, RANGAP1, PTGES3, CLIC1, ZNF234, UTS2, TMEM14C, IQGAP1, IL1R2, DBNL, CPE, CALHM4, RPS8, POF1B, DHX32, NT5C2, DNPH1, MPO, HSPA9, PLSCR3, CTSD, PSMA4, RAB13, MANBA, ABCD3, CCDC154, STX4, STARD5, AHNAK2, UBE2D4, TOM1, PSME3, LNP1, ERMP1, MAPK3, GDPD3, TXNL1, MGLL, RAB3D, GCA, DCTN1, BRCC3, CNOT12, CLIC3, ATP5F1A, TYMP, SH3GL1, SERPINB5, DPYSL2, LRRC59, RO60, RAB6A, TUBA3C, HM13, PTPRE, HMSD, SLURP2, DUOX1, ENO3, ANG, RUVBL2, CLTC, LGALS7B, APRT, RPL35A, CTSG, GYS1, GAPDH, LAP3, TMEM45B, PPP2R5A, TFAP2D, SERPINA1, PYGM, NOP58, TLN1, TSPAN7, NAGLU, IFI30, GPX3, TJP2, DECR1, TOLLIP, STOM, SERPINC1, MVD, HSD17B12, RAB1B, GSTO1, C4B_2, PSMC6, HERC2, ADIRF, UBE2V1, BAIAP2, VPS18, AADAC, MUC5B, MFGE8, PROCR, PSMB5, EGFR, SCFD1, DNAJB1, PLBD2, CD14, COPS6, DSTN, HNRNPDL, SELENOT, PSMD14, SLC39A7, GNAI1, DHCR24, ATP6V0D1, DTD1, PCBD1, PLP2, ALDH3A1, IDE, C1QBP, ME1, NMT1, ZNF112, DHRS1, GNPDA1, LY6D, IDH1, PKM, KLK9, PRPSAP2, RBBP7, BSG, ACTR3, RPL36A, PSMD8, GMPPB, TARDBP, HEPHL1, LARS1, TPP2, PTBP1, CMAS, MPDU1, HSPA8, TUBB6, TAP2, XPO1, GDI1, KRT6B, EPHX3, NDUFA5, DDOST, UFM1, PLA2G2A, PRDX5, PSMC4, SLC27A6, ATP5PO, RPP30, NIPSNAP1, IST1, STUB1, NIF3L1, PPP6R2, HNRNPA1, VDAC3, NAPRT, PLD3, DPYSL3, HMGN2, SMPDL3A, PLEC, EIF1AY, SBSN, S100A11, SSR1, SELENBP1, LCN1, SEPTIN9, ATP6V1H, EIF2S3, DNPEP, SMR3B, H1-2, SEPTIN2, RBM14, PRKAR2A, CBR4, VPS26B, AP1M2, UBE2I, SUCLG1, NDUFA13, RPS29, AKR1A1, H2BC10, CDC50A, BPIFA1, KHDRBS1, EMD, RACK1, S100A3, COPS5, TMED9, DMBT1, CPNE8, RUVBL1, PPP2R2A, DDX39A, ATP2B3, SNRNP200, NAAA, GLG1, CSRP1, LAMTOR5, VPS35, NUP205, GALNS, SUPT16H, KCTD4, NXF1, GTF2A1, GPD2, CYP4F22, RNF13, CST1, ACTG1, ATG7, GABARAPL2, HNRNPF, NME1, RER1, SNRPN, CHMP1B, TUBB3, ITPA, EIF3K, TMED2, ALDH7A1, TRIM28, CEL, BPNT2, MAN2C1, FABP9, ABHD12, ERLIN2, DHRS4, PROS1, PSENEN, CCT8, NDUFS7, TUBB4B, SFN, ARCN1, WDR91, DSG4, DENND4C, EBP, H2AX, AP3M1, HMGN3, MAPK14, CD63, H2BC12, DYNLL2, NUP62, GPR108, HMOX2, HMGN1, TMEM33, FRRS1, ERH, TMPRSS11F, CAPN2, MACROH2A1, RPL4, COXFA4L3, EEF1B2, NKPD1, SEPTIN5, TSN, RPL13A, ATP6AP2, STARD10, YKT6, ATG9B, VAMP8, FAM162A, AGA, CRABP2, PEX11B, EEPD1, RPS27A, VTCN1, ELMOD1, CYFIP1, STS, PTBP3, ERP44, MYCBP2, KATNAL2, RPL10A, TMEM205, DNAJA1, FIS1, NIT2, STIP1, RPL37A, STXBP3, UBLCP1, EVPL, SCPEP1, INPP5D, NAPA, RPSA, TUBA3D, APOA4, RASSF9, MTHFD1, TM9SF4, EMC10, LAMP2, PKP1, SERPINE2, LIPK, MAP4, CPSF7, EML2, ZNF285, STAT1, RNASE7, C4A, QSOX1, TUBA1C, MT-ND2, CRYAA, SLC40A1, ATRN, TPRG1, EPX, RPL30, SEC61B, GBP6, TECR, NDUFS3, SLC44A1, ELOB, TMEM256, SPCS2, NCSTN, FERMT1, ECHS1, CRCT1, CAT, DCTN2, AADACL2, ELOVL1, DPAGT1, GGCT, HPCAL1, RAC2, CALM2, SF3A1, HNRNPU, PCYT1A, ASL, PNP, ARL6IP5, ATP5MC3, RAB27B, SLC15A1, CFAP184, DNAJA2, DNM1L, ARG1, STRN, RPS3A, RAB7A, ILF2, PTDSS1, IL37, PCMT1, NUDT5, PITRM1, MSMO1, TXNDC17, CGN, PAFAH1B3, KCTD5, SCGB1D1, ATP6V0A2, PSMD2, GNB2, RPS26, GM2A, EIF5, CBR1, BABAM2, VDAC2, SNRPF, TBC1D22A, SNRPG, GLUD1, NUDT21, TIAL1, QARS1, ASB16, NUDC, TBC1D23, DSC2, SLC44A2, A2ML1, SPINT1, PCBP1, DDX19B, HNRNPA3, BLVRB, KYNU, EIF3D, EIF4E1B, PDIA4, GALC, TUFT1, RPL10, BTF3L4, GGH, MYH9, ACO1, PSMD10, GAA, HSPA5, DYNC1I2, AP2B1, MUC21, ANXA7, CPM, FLII, METRNL, CHP1, TAF15, SDCBP2, PITHD1, DDB1, WARS1, ZG16B, KRT81, NEU1, STAT3, PGK1, GDA, EHD4, NAGK, HPGD, PPP3CA, MAGOH, CYB5R2, GBP2, IDH3A, UGP2, H6PD, ACP1, MYO6, RBBP9, AGPAT3, EIF3F, ACOX3, EIF3B, CPQ, SLC25A5, PPP3R1, USP7, PSMD13, PSMD3, PGM2, ATP5MC2, SGSH, GOLM1, TACSTD2, AK2, HCLS1, STAT6, RRAGC, MYL12B, HAL, NACA, SNX6, GNAI3, PLCB3, NPEPPS, GFUS, SERPINB8, DERL1, FAU, ATP1B1, ARPC5L, ATP12A, SEC61A1, TRIM16, DNAJB12, FAH, CREG1, TWF1, VMP1, SIGMAR1, FBLN5, METAP1, ATP5MG, PHB2, RPS12, TMEM40, PTGS1, ELOVL3, LGALSL, CCT4, TGM3, PADI3, RPL28, CUL3, FGG, ELL, TCHH, TPD52L2, CFL1, RHCG, EIPR1, RBM8A, DARS1, NQO1, GNAS, SSR4, NSFL1C, RPS6, RRBP1, EIF5A, TM9SF3, NAMPT, EFHD1, EIF4E, PRKCSH, SDR9C7, BLVRA, HSD17B8, LGMN, ANXA1, VARS1, SRSF3, TMX4, ATP6V1F, AZU1, LIPA, SPTBN2, GNS, RAB35, NDUFS8, TIMP2, WDR36, ARSF, NEBL, EIF1B, ARPC1A, CALM3, MTCH2, WNT3, SLC37A3, NCLN, AK1, SUB1, RAP2B, NANP, HLA-DPA1, SNX5, MROH1, ATP7A, HNRNPA0, NUP54, ATL3, RPL38, PRKRA, UROD, RABIF, ARSA, GMPR2, CD207, CYBB, CHMP2A, IFI16, ALAD, STXBP2, DAPK1, EIF2S1, NUP85, RABGGTA, PRKDC, CHMP1A, GLTP, FAHD1, SPINK5, GPNMB, AHCYL1, ECHDC1, HMGCS1, EXOSC6, SEL1L, TIMP1, GSTZ1, SPCS3, RBKS, PTGR1, NPC2, RPL27A, MYO1D, HNRNPD, UBE2D2, FAF2, CSK, TLR3, PSMB1, PSMA6, SPRR1B, TOMM40, IPO7, HIGD1A, UBL5, CAB39, HSPD1, TNNT3, SMU1, B4GALT1, RALA, BAG3, SCGB2A2, TAP1, SOD2, ZNF549, ESYT3, CHI3L2, STX8, PSMA3, GPR107, SCGB2A1, GSK3B, LANCL1, TMCO1, LDHB, RPS2, MAL2, BPIFA2, VPS26A, KPLCE, SRSF7, EIF1AX, AKTIP, GLOD4, PGRMC1, KRT3, SMAP2, RPL6, KRT78, CLDN3, CTTN, SRXN1, PRSS27, KLK13, SNAPIN, EIF4G1, TAGLN2, EXOSC4, PABPN1, OPRPN, MGST3, PGRMC2, MSN, RPL19, CLCA4, RAB38, DKC1, CDC34, GPT, RPIA, PSMB10, SELENOI, COPB2, S100A7, HPRT1, OSBPL2, PSMB3, NPEPL1, ERG28, SUMO2, MYO18A, PLB1, PPA2, EML6, DHCR7, SRM, PLCXD1, BANF1, LMO7, RPL23A, CLEC2A, ITPKC, SPTBN4, DSG1, MIF, HYOU1, EIF2A, VSIG8, RTN4, CAND1, JCHAIN, APOA2, CA6, MT-ND4, GK, CAPZA2, TMEM109, RPL21, RPS18, HSD11B1, RPL5, ESD, DAG1, ZNF587, LRBA, XPNPEP1, RPS23, MYO1E, PURB, CAST, YWHAZ, SEC23IP, SPTLC1, ESYT1, ARHGEF10L, OPLAH, CORO1B, IGSF22, YBX3, MOGS, FAM25A, IDUA, WFDC12, DDT, ABRAXAS2, CNOT11, CPT1A, GSDMC, LBR, CHAD, RAB10, NOMO1, PGM1, TWF2, VCAN, SF3B3, DAD1, BTD, SET, SERPINB3, QPCT, FAM25G, ACOX1, VAT1, TMEM43, TTR, CNNM4, SDF4, RPS11, ALDOC, FAABTP, LMAN2, HPSE, UCHL3, IDH2, DHX9, PSME1, UBA1, MCCC2, PRR27, BCAP29, PRMT5, CSTA, AGO2, APP, SEMA7A, ASCC3, NUCLEOLIN, MIA, ATP5MC1, SERINC3, ERO1A, PIM1, ZNF185, EHD3, PEA15, ANPEP, CST3, FBP1, PRH2, ACOT7, ATP6V0A1, LAMTOR3, HNRNPH2, PAXIP1, ALDH16A1, PLIN3, MYH14, HERC4, SLC25A6, LETM1, LSM2, GSN, PDIA6, ABCA12, ASAH1, YWHAQ, PRDX1, WIPI2, UPK3BL2, APOA1, VIM, HSD17B10, NUP107, ALOXE3, ACOT13, HSPE1, NT5C3A, TPPP3, MLF2, ARPC4, TMEM45A, TMOD3, RPLP1, SERPINB4, EIF3E, EIF4A1, FDCSP, LOC102723971, GDI2, AHSG, DNM2, SLC25A12, ARF6, FGFBP2, H2BC13, TMEM50B, ARF1, SPCS1, CP, CPVL, RPS16, TXNL4A, RBP1, PFKP, ALDOA, TMED10, UQCRC1, BPIFC, SCGB1D2, H1-0, ESPNL, CARD18, PSMB2, BNIPL, ACLY, NRDC, AHCYL2, CRYBG1, ACAP1, PAICS, ISOC1, HEBP2, RPS15A, CLIP1, GCHFR, CCT3, ATP6V1B1, SLC3A2, GDE1, PSMA7, CDH1, PCBP2, UBE2H, PSMB7, CERS4, PRDM1, SCGB1A1, SSRP1, EEF1A2, EXOC2, IARS1, EIF2S2, HADHA, MYO1C, SOAT1, ACAD9, EIF2B3, MDH1, ACAT2, NOMO2, CAMP, COX6C, RAB14, TBC1D22B, PRMT1, ENO1, SERPINF1, RPLP2, CST5, ABLIM1, CSNK1E, PURA, RTCB, H3C12, HPX, PPP4C, ARHGAP29, BCAP31, MTPN, IAH1, CDA, EIF3I, PLA2G4D, PLCD3, CES4A

Column: 41467_2026_78415_MOESM5_ESM.xlsx-Fig_4F--Blank
Genes (402): SCARB2, ANXA11, DSC3, VWA5A, SERPINB7, GBA1, REXO2, FSCN1, CKMT1B, CASP14, PRCP, H3C12, CAPNS2, IGSF22, UBB, SSR4, H2BC5, MYH9, USP7, HMGN2, PSMB8, SCGB1D1, TUFT1, H2BC18, CLU, DSG1, PPP4C, KLK7, KPRP, HSPA5, IL36G, PIGR, RPS13, S100A14, RPN1, PSMA6, PLBD2, IDE, EPHX3, HARS1, SOD1, CALML3, PPM1F, ALAD, TGM3, H2BC12, H2BC14, SNRPN, ZNF112, DHCR7, H3-4, KRT6B, GLRX, KRT3, LTF, TRIM6, LCP1, LNP1, CCDC154, CYCS, PPIA, RTN4, IMPA2, APOA2, PRB4, PSMA7, TKT, RAB35, MGST2, ZNF43, GAA, CAPN1, MDH2, PRDX1, PLBD1, ATP5F1A, PCBP2, EEF2, ZNF138, UTS2, PSMA4, SYNGR2, HSPA1B, MUC5B, S100A16, PSMB6, EEF1A1, SERPINE2, EIF6, TREX2, RAB5A, PRB1, KRT78, BANF1, GLB1, ANXA1, CAMP, CTSB, QSOX1, NUCKS1, HSPA1A, KRT9, SPRR1B, PEBP1, DYNLL1, PRB3, VAMP3, LGALS3, HBA2, SDR9C7, BCAP31, DMBT1, PKM, TPP1, EXOSC4, S100A11, ZG16B, COPB2, PSME1, P4HB, BLMH, SFN, TECR, IFI30, CPA4, CSPP1, H2BC13, HBB, GOLGA3, EZR, DSG4, SNRPB, JCHAIN, VPS26A, ARPC4, RAB1B, SDK2, LCN1, PNP, LDHA, LMNA, ZNF549, TGM5, SERPINB2, YWHAZ, PSME3, ANXA7, ACTA2, KLK5, TMEM33, TMED9, CAMK2D, DCD, PLEC, PIP, DNPEP, PSMA5, PSMA1, LAMP1, ARL1, HM13, ME1, A2ML1, HTN3, H2AC19, ANXA2, CALM2, SNRPD3, ELANE, LGALSL, ECM1, TMED10, MEMO1, YWHAB, CTSH, SSR1, AMY1B, NME2, TPM4, PERP, SERPINB4, DLST, SBSN, PEPD, EVPL, ORM2, ACP3, MPO, LAMP2, IL1RN, DCXR, ZNF285, ASPRV1, ZNF235, TXN, CALM1, CPNE8, FLNB, ALDH9A1, PRDX2, NEU2, RASSF9, PSMB2, PARK7, DNAJB1, DDX6, SCGB1D2, CPNE3, PRSS3, SERPINB8, H2BC10, PSAP, TMEM167A, GGH, CFL1, CAT, NLRP10, DSC1, KPLCE, TUBB4B, CALM3, HSP90B1, ALOX12B, VMP1, NUDT5, H2BC15, ARF1, YBX3, AHCY, H2AC20, PRH2, APOD, ALOXE3, CAPZA1, LYZ, SFI1, APOA1, TPI1, MUCL1, CAST, TGM1, VDAC1, MUC5AC, RTN3, SERPINB5, PGK1, EPS8L1, CTSL, DSP, AZGP1, BKGD, S100A6, EPPK1, APOLD1, CTSC, POF1B, ZNF431, SERPINB13, PSMB3, PSMA2, SERPINA12, FGD6, TALDO1, PSMB4, H3C13, GSDMA, GSN, CTSV, CAP1, TPM3, NCSTN, SOD2, CST4, PSMB7, CSTB, SCGB2A1, PRTN3, AMY1A, RASGEF1A, AMY1C, GDI2, ATP5F1B, H4C16, ATP6AP1, GSTP1, DTD1, HAL, BPIFA1, HEXB, PKP1, CALML5, HMGA1, SERPINB6, S100A9, S100P, TMEM43, VDAC2, TMEM200C, RAB10, TMCO1, TUBA1B, JUP, SYPL1, TUBA3C, NAGK, APEH, RNASE7, CCT3, GPNMB, HMGN3, HSPB1, ALDOA, ENO1, H2BC9, USP15, CRIP1, CRNN, PAICS, CTSA, RPS27A, IDH1, UBC, FABP5, TMED2, GAPDH, YOD1, MYDGF, ANXA4, DAD1, SLC25A5, IL37, EEF1G, HSPA8, OPRPN, TCF7L2, AGPAT3, SCPEP1, LGALS7B, KRT33A, LACRT, PTGS1, S100A7A, TUBA1C, PSMA3, CRABP2, GDA, CD44, DSCAM, PSAPL1, ASB16, CREG1, PSMB1, AZU1, ASAH1, NPEPPS, ALDH7A1, S100A8, VCL, LORICRIN, NCCRP1, PGM2, PFN1, SPRR1A, KRT1, CST6, SERPINB12, AHNAK, DDAH2, S100A7, MUC7, ACTG1, S100A12, ARF3, TOLLIP, PSMB5, SERPINB3, GM2A, TUBA3D, IVL, AKR1B1, GGCT, CSTA, TMEM50A, ZNF234, KLK10, GNG12, GSS, EIF4A1, CDSN, PCYOX1, UBA52, COL1A1, CBR1, ARG1, RAB11FIP4, PITHD1, EIF3C, ATP6V1H, CTSD, RO60, PURA, HSPA2
